Source: Rummagene, which extracts columns of genes from supplementary tables. Genes are given as human symbols even where the study used another organism, and not in the table's order.

Genes (7): DDX17, CASP1, TP53, GTF2H4, SRFBP1, ZNF398, TUFM
Column: 41415_2025_8491_MOESM1_ESM.pdf-2-P36

Paper: PMC12254029
